Paper: PMC3735855
Source: Rummagene, which extracts columns of genes from supplementary tables. Genes are given as human symbols even where the study used another organism, and not in the table's order.

Column: v1.xml-Table_2-Genes
Genes (27): MLH3, TNF, POLI, ABCF1, GSTM3, SP1, EHBP1, RAD17, RAF1, SLC19A2, BID, MLH1, ERCC4, GSTZ1, ERCC5, MSH3, DOT1L, POLH, GSS, MNAT1, ERBB2, GSTM5, MAPK8, ERCC8, RAD50, RAD1, BIRC6

Column: v1.xml-Table_3-Gene_symbol
Genes (52): ERCC8, HSPB1, GLO1, CDK2, ACTB, FKBP1A, XRCC5, SLC25A30, ABCF3, GSR, RAD1, SLC5A6, KLF1, BCL2A1, PARP1, ABCC3, TP53BP2, ABCA2, BCL2, APEX1, TOP2B, PARP2, MSH6, HSF1, SIRT5, NHP2, RAD17, POLH, AQP9, TP73, ABCE1, C8orf33, ABL1, ATP6V0C, ABCD4, SLC29A1, ERCC5, XRCC4, SLC7A1, PIK3CA, MVP, TIMP1, SIRT4, SLC28A3, TNFSF10, MAP2K1, VEGFA, GSTK1, ERCC3, ASAH1, MNAT1, MSH2

Column: v1.xml-Table_5-Genes
Genes (9): ABCC3, ABCG2, ABCA3, ABCB4, ABCC1, ABCB1, ABCC4, ABCC2, ABCC5
